Gene lists read by software from the paper's tables and supplementary files (Rummagene). Names were converted to human gene symbols, whatever the organism studied; row order is not kept.

Genes (1765): AADAT MIPOL1 GABARAP SPOCK1 TSPO RAB17 ANKRD22 ZAR1 MAST4 DRC12 MPL LY96 KCNQ1 CTSS CDH11 ATP6V0E2 TOX BHMT2 MDGA2 OR1N1 GAGE10 BSND CTAGE9 SLC15A3 CTSL EMP3 COL6A5 TWIST1 BMP5 ZNF727 AGTRAP EDN2 LILRB1 ASIC1 MAP1A MEST ABCA12 XKR3 RORB IL1RN HEMGN RIN2 SULF1 ITIH1 CD300LB OXGR1 GFRA1 TMEFF1 CYP27A1 NAAA NR5A1 TMEM120A EBI3 PNPLA1 IER3 SVOPL GASK1A MMP19 RAPGEF4 GPR78 LRP12 LAYN TNFSF10 BCL3 FGF12 BAALC ITGBL1 PLAAT1 GRB14 NCKAP1 IRX2 AVPR1A PCBP3 ARHGAP45 MYO1B S100A4 C1QA TET1 TDO2 DOC2B NAP1L3 IL27 ARHGEF11 AP1S2 FRAT1 LRRK2 HES4 PADI2 SLC30A4 SAGE1 NLGN1 FOSL2 SORCS2 PIR PLB1 PLD4 ARNT2 ZNF492 EBF3 CACNA2D3 GDF15 PALMD ADAMDEC1 FTL ITGAM PRSS37 CCL1 SLC51B BEND6 B3GALT1 NID1 HBG1 ZNF423 CD300E SIGLEC8 GUCY1A2 STC2 TMEM252 FLG FTH1 ARPP21 OR1C1 SLC26A11 HOXB3 OR51M1 CFB OR52H1 RAB3B CADM3 IL13RA1 PCDHA10 CPAMD8 ARTN TIFAB SLC6A2 NOD2 AKR1B15 TMEM191B DYRK3 IL9R KCTD17 EFNB2 MYBPH ZNF385D CEP70 SHCBP1L HRNR STYK1 RGS6 DEFB1 CTSB HLA-DPB1 HEPH HPD PTPN18 ZNF711 GADD45G PTPRT NOXA1 MARCKS GYPE METTL21C NACC2 MSI2 HSPA6 TJP1 TBC1D9 GRIN2C H2BC21 ADAM8 DLC1 C3 SIGLEC12 IRF5 CCR5 PRSS2 ZBED2 ASGR2 HOXB7 AVPR1B OASL GCM2 HLA-DRB5 SERTAD4 CYBB ANK1 PCLO COL11A1 ADAM22 SDC4 ASS1 ZNF703 PEAK3 ALOX12B GAD1 ZSCAN23 ACSL1 MNDA ALDH1A1 NPL AQP9 PABPC5 FHL5 SLC8A3 OPALIN CD163L1 BHLHE22 FAM20C TNNI3 MARCHF1 PLD2 GRM3 FLNC RELT SLC46A2 WASF3 TPRG1 PHACTR3 POU2F2 FCGR2A SDK2 GUCY2C MLXIPL FLRT2 APLNR CLEC7A ST14 BCO1 CRISP3 LILRA1 TMPRSS11A MYO7A CUEDC1 FGB CSRNP3 RGS9BP NTRK2 SLC1A3 CT45A1 GJA4 NLGN4Y RAB31 ARHGEF10L H2AC17 GUCY1B1 MGAT5B PPDPFL SLC16A14 RHBDF2 CFP GREP1 RIPPLY3 PCDHB14 SH3BP1 LIPM TREM2 PITPNM1 C22orf42 EPHA5 AGAP1 IL12B COMTD1 COL2A1 HOXB6 SCUBE1 VWC2L RHOB PTPRS MEFV AR AKAP19 DDX4 ITGA8 MMRN1 SGIP1 NMU CALHM3 GAA PSKH2 OR13F1 TNFRSF1B ODAD2 MALRD1 LHX2 TEX9 INPP5J FREM3 PDGFRA NKX2-3 RGS17 PLA2G5 ARRB2 TLR3 PCDHB12 CFAP20DC ADH6 CCDC175 PRKAG3 EGR4 CD207 LRRC10 MYH6 SSTR1 GCSAML DYSF CDK5 FST GCOM1 COL15A1 COL14A1 LOC102723475 SERINC2 GPR65 PTGER3 SSTR2 RIMS1 IL10 EXTL1 IQSEC2 OR1Q1 MYCT1 CHRM3 SLC4A4 ESYT3 SFRP4 VWA3B RBM20 IFI30 NPEPL1 COL21A1 PSTPIP1 HLA-DRA PPARGC1A NOG ATP9A DRD5 NAALADL2 MS4A8 ZNF559-ZNF177 B4GALT6 PPP2R2C DPEP3 PLAAT5 NAIP PTGFR PPP1R1C VAV2 MCOLN1 SLC66A1 S1PR3 DCANP1 CDKN1A LRRC2 LBP RAB6B IMPDH1 ZBTB47 DKK1 TSPAN9 TMEM132C MIDN KCNJ11 PKM MLLT3 FKBP10 KLF2 ZNF729 KLK1 CCL22 TDRD15 H3C13 DPYSL3 TNNI2 PLEKHG1 MYO5C SH3BP2 PHLDA2 NAGA KDR ZNF467 SIRPD TMT1B NUDT16 CCDC171 CORO7 CCR2 GDF10 PDE1A CD276 MS4A4A RAPGEF5 ERG SFTPD OR1L3 ANKRD29 DLL3 DNM3 LY86 EGR2 PGLYRP3 PSG8 CLEC1A MEI4 COL16A1 C1orf162 DGKB CEBPB FAM171A2 SIRPB1 MVP ACTL6B TRDN CYBA FPR2 SH2B2 TIGAR DKK2 LGALS2 GNAI2 ITGAL C1QC S100A9 CXCL12 NR4A1 TMEM98 SCN9A SRGAP2 CYTH4 HPSE2 C5AR2 ASPG AQP1 PDLIM7 KCNH3 CD74 GMIP LONRF2 AKAP6 ITGB7 CCDC196 RTL1 ZFP36 DLGAP2 SYN2 PPFIBP2 PIWIL3 FRAS1 GPR32 SLC2A9 ABCB5 KCNJ2 CCDC187 COL9A2 LY6G6D TMEM150C ARHGAP42 SH3BGRL3 CHCHD10 ANTXRL KLHL13 IRF8 AANAT SLC37A2 F5 TSBP1 LYNX1 KBTBD12 OAS1 POSTN SEL1L2 CDK6 GRK1 OR52K2 AZGP1 SULT1C3 CALCA MSRB1 LMNTD2 CLEC14A SOWAHC CST3 DLK1 ABCC3 VEGFD XKR7 ATP12A WAS CD180 PSMA8 VIM HOXB8 ZNF728 PGBD5 CD163 KCNIP3 HPGD MS4A4E PLCB4 SOFU1 PTAFR NTRK3 GPR35 PRSS36 TMEM196 NSUN7 VSIR PRKN ASTN1 TMEM63C UNC93B1 CPM KIF5A UTF1 HR ULBP2 IL4I1 STOML3 NDST3 HOXA11 SOSTDC1 PLCXD3 BNC1 HOXB2 MAP3K6 UCP2 NRCAM SEZ6L2 CAMK1 MARCHF4 SACK1A LCA5 TMEM150B FRMD6 ZNF610 ZNF503 TYROBP MARCO AK8 TFF2 ZNF385B CREB5 SORT1 OR2L3 GIPC2 GLI2 KIFC2 ANKRD33B BCL6 PELI3 OTOGL AFAP1L1 HOMER3 IZUMO1 PADI6 TLR5 C3AR1 NUDT11 SCIMP C2orf66 FLNA ADAP2 VSIG4 SLC38A4 PYCARD PRR15 KIF4B SLIT2 RCN3 RPH3A DPP10 NNMT CFAP46 UNC119 CSF2RA TRABD MYADM TWF2 PEAR1 CDK15 RXFP2 PLS3 ITGAX TREML4 ADAMTS5 PPP1R27 SPI1 GLOD5 OR13C9 TNFSF15 ESR2 RAB39A PCDHB11 SLC2A12 HNMT GPR20 HCK LIMCH1 PCDH9 SULF2 S100A11 HBEGF ACSM1 KIF6 ACADL IGSF6 GULP1 PSCA OGDHL DST ADAP1 NAT2 TRIL SIDT2 LHX6 HPGDS CYP2A13 TNFAIP2 FER1L6 CDH23 EPCAM CYP4F11 VENTX LST1 PTPRD LILRA6 P2RY13 SGMS2 ZNF415 USP17L7 S100A16 OR13C2 NAP1L2 CD1D OR1L8 MYL4 ODAD3 FLG2 NINJ1 MYBPHL RNPEPL1 ADAMTSL3 CHRNA6 TMEM35A CROCC2 SMO PURG TRPV3 SLC14A1 CDH9 AASS EHBP1L1 BRI3 SIRPB2 FGD5 CNTNAP5 HRH1 MYD88 CIMAP1C ZNF595 GRINA APOBEC3A PLCD3 SPAG6 RD3 ADA2 CLEC4E CLCN4 HTR3E EPB41L1 ZNF608 ALDH3B1 CHRNA3 TRIB1 IFNGR2 NKX2-5 G6PD CD1C COX6B2 IL31RA TRPV4 GDF3 ADH4 EPHB3 CPVL CORO2B LPO OTOF ISL2 ENPP3 ATP7B AFF2 RYR3 SCN7A RASL11A TRO UGT3A2 CEBPD CCND2 CD101 CHST7 CNRIP1 H3C1 CNKSR3 BCL6B TBC1D2 SHANK1 BLID LRRC74A VNN2 CD300C ZFPM2 DCT LEP PPM1J SLC16A10 CACNA2D4 B3GNT8 SAMD11 ARHGDIA OPRK1 TUBB4A CCDC68 PCDHA3 JDP2 UNC5A PPP1R14A ZNF648 TBC1D8 RFLNA GJA1 RNASE6 HOXA7 HCST AIG1 COL8A1 EPAS1 FGF6 MYT1L CDC42BPA MSR1 ZBTB7B UBTD1 NID2 SLITRK6 CLEC9A COL4A2 CYP27C1 GLRA2 PREX2 OR2B11 FAM171B WARS1 PRR36 ZC3H12A PCOLCE2 GPR132 EPHB2 GPBAR1 RRAS SAXO2 PRR7 PDE1B ZNF723 AOX1 CYRIA ABCB11 HSF5 ADGRE1 C5AR1 CAPN2 SIRPA IFITM10 DUSP1 SALL2 MYCL TMEM233 CCDC170 SPIC KCTD12 SEMA6D CNTN5 FCAR EDN3 AHNAK SMPDL3A IFNB1 GAS7 AGXT2 IGSF11 FBP1 ZNF366 LGALS3 TLR8 SIGLEC1 PRPS1L1 GNAI1 SLC8A1 NLRC4 PGAP4 GASK1B NME3 UNCX ELOVL7 ANKRD34A RUFY4 PTPRJ METRNL PELI1 HHIP PSG3 LGALSL FFAR2 AP5B1 APOBR CFH EBF4 SNN FNDC1 OR51I2 POU6F2 TNFSF13 GLP2R TGFBI PRKCD OR1J1 INTU MPZL2 NCF1 OR2G2 LRRN1 DHRS9 STON2 IRX1 SRGAP3 NKD2 TMPRSS4 GXYLT2 CATSPER1 ADCY4 SLC2A7 TMEM272 SLC28A3 CARD9 RASSF4 ADAMTSL4 CD1E LFNG SPOCK3 GRID1 FAT4 ADAMTS1 PCDH8 SLC44A3 FCER2 TMIGD3 SLC22A17 ADH1A TCIRG1 PPP1R17 SLC24A3 LOX LILRB2 CYTIP DPEP2 GLIPR1L1 CRYM VDR MAOB KIF17 CTSD WDR72 MPEG1 TSKU ZNF730 CRIPTO CD93 CT45A10 NETO1 HOATZ HLA-DQB1 CALHM2 DNAJC6 CYP39A1 SLC18A2 MECOM JPH4 NKX3-2 ELAPOR2 ZNF626 CDA ZNF66 SPATA2L BEST1 MEX3A CTTN OR51B6 TMEM170B SCN2A LGALS1 TLR4 CES4A SLC16A3 RNF182 SIGLEC9 FCGRT PABPC4L MT1G TNFSF12-TNFSF13 SAMHD1 ACSM3 AFAP1L2 AGR2 LRIG3 TPO H3-7 FGF14 TYMP SPIN4 CACNA1H MS4A6E CLDN24 ITM2A RAB24 SLC10A2 FBLN1 OR13C8 SHKBP1 CTHRC1 PLXNB2 ACVRL1 FAM3D SGK1 LSP1 GNRHR SELPLG ITGA9 CR1L OLIG1 KCNE5 LRRC15 NEU4 MS4A2 KALRN ETV3L CDH12 SDC2 LRRC14B NFIB SCGB1A1 TNFRSF8 MYO1G HORMAD1 PIK3R5 CXCL16 SFXN3 NAA11 ZNF391 VPREB1 STS KIAA1217 KRT81 TMEM238L SACK1F BAIAP3 GABRB2 CX3CR1 CARD16 BEST3 TNFSF12 RARA PON1 TMEM108 ADAM15 OR2AJ1 GSG1 TREM1 VCAM1 GJD3 RASL10B IL36A SERPINI2 VCAN IGSF1 CCR1 FAM13C SEPTIN5 INSC MYO1F ACP3 ADGRE3 CRISPLD2 IGDCC4 MFSD2B LAMP5 OR11L1 MFAP3L COTL1 ARHGAP4 IL1R2 PLD3 OR51I1 THRB MYZAP PTX3 RENBP LPAR3 SRGAP2B COLGALT2 TMEM215 SLC35G3 HOXA10 AIFM3 GRIA3 TLCD4 CYB5R2 AIM2 LRATD1 ONECUT2 MEX3B TMEM125 CHST15 FPR1 LPAR2 HLA-DPA1 KCNK1 EHD4 CLEC10A TKTL2 ST6GAL2 IL17RE PCYT1B NFAM1 ENPP1 CDH6 PRSS48 LGALS9 OCEL1 SERPINE2 COL4A6 EMCN RGS7BP CSF1R TMSB15A KCNMB1 FGFR1 FUT1 ALKAL2 VWA2 ITGB2 NCF2 WNT3 CCL3 SIGLEC11 PRAME G0S2 REELD1 ZNF99 CRIP1 MAST1 ADCY1 NCR2 ITPK1 LAMC3 SYCP2L SLC43A2 LILRB4 SORCS1 IL22RA2 CD300LF PCSK2 PLP1 CFAP99 RLN3 PID1 CEP112 APOC2 TTYH3 RPS6KA4 CACNA1C ASGR1 ANKFN1 IGSF9B VWDE AOC1 MUC12 GLP1R GIMAP8 TRHR RBM47 PTPRG MACROD2 TMPRSS11D DUSP6 SMCO4 SLC16A9 HAS2 LY6K PARD3B CDC42EP1 HLX HS6ST3 ARAP1 TBL1Y CPB1 RBPMS2 GARIN4 GYPA OR1L1 TCN2 EGF LRTM3 USP6 MYO18B SLC31A2 OR2G3 ANKRD20A1 FMOD RNF166 CEACAM6 JAML SLC2A6 CSMD3 OR1J4 NPR3 CD1B STAC3 ST6GALNAC5 LRRC38 KRT23 SALL3 CFAP92 HOXB9 FAM216B GPR183 RGS19 SIGLEC14 PPP1R9A SEC14L3 CASP1 KRT17 RSPH1 PCDHB3 AIF1 HFM1 BMPER PLEC PLAUR LIPI HVCN1 SIGLEC7 ENPEP GLIPR2 OR1J2 PPM1M LILRA5 GPSM3 MSLN UBXN11 KRTAP10-3 SEC14L6 BACE2 MAGI1 PCDHB2 NPC2 UPP1 TP53INP2 ZYX SLC25A21 MFSD2A PGPEP1L FRK CLRN3 GPR25 YBX2 GPR87 MRPL41 S100A12 SAMD4A HMGA2 NTNG2 FCGR3A FGR DCN SLC6A7 STOX2 LILRB5 BCL2A1 ADM SGSH TMCC2 CYTL1 LRG1 ADAMTS15 ABCD1 ACE2 GLYATL2 LY6H CD4 ASXL3 HLA-DMA COL4A1 ARHGAP5 CFAP57 CD86 SPTLC3 TAFA5 RAG1 C9orf72 NFKB2 SYT1 HLA-DMB MMP7 ZNF704 PDE3A FSBP RNASE8 NLRP12 OR52K1 CITED4 SLC6A12 MS4A7 PDK4 RHOG ART4 PRXL2A LHX9 PCDHB13 SMIM1 P2RY14 GJB2 INAVA OR2A4 HGF SLC44A5 PCDHGA3 HTR1F C4orf51 OR6F1 AEBP1 KCNMB2 TRPM6 LYPD2 OSCAR MAFB GDF6 EFHD2 MEGF9 HOXB5 ANKRD30B CNPY1 MPIG6B PRLR C8orf88 BMP3 OR52D1 SIGLEC10 SLC24A4 TSPAN13 TOM1 SLC25A27 TNFSF9 VANGL2 KLF8 FCER1A LRRC25 OR2C3 ZNF98 ZNF534 ARMH4 MAGEE2 EPHA10 PEX39 GFRA3 SLC7A3 SULT1C2 FLVCR2 SLC35E4 CD109 ZSCAN4 SLC67A1 PLBD1 JCAD ALOX5 FLRT3 MAP1LC3A TRPM4 CCDC88B TMEM38A GIMAP4 JPH1 BLOC1S1 C6 PCDHB15 CSTA GRN SAT1 PIEZO2 OR2M3 HTR7 SHD SMIM29 HOXA13 RFPL4A IGF2 TEX55 SPATA46 TEX15 PSAP ESM1 FOLR1 SLC12A9 GADD45B POF1B SHISAL1 WNT7B PDZD7 TAS2R7 S100A8 ABCB1 CCDC179 UGT3A1 FEZ1 WNT5B PCDHB4 TEK ACTL8 MED12L CAMSAP2 CTSZ UPK3A BAMBI DNAJC5B ROBO2 KCNK16 CORO7-PAM16 DOK2 PTPRO GALNT13 CD83 INA PRKAA2 ZNF135 TMEM176B HK3 GABRD TFEB TEDC1 SELP CATIP GLYATL1 CAVIN3 FNBP1L SYN3 PBX1 ZNF735 PDPN MTUS2 MGAT3 CORO1A SLC4A3 P2RY2 ELOVL2 TAS2R3 CCDC70 CCL23 CFI SERPINB2 GNB2 FGD2 RNF175 SIX4 CD5L LRRC9 P2RY6 CLGN CALN1 UGT2B11 CLEC4A FCGR1A HOXA9 RIN1 CNBD1 EPB41L3 ARHGAP27 ZNF157 ANXA2 ZIM2 ATP13A4 ADCYAP1 XK CYP4F2 TSPAN7 GRIN1 PCDHGA4 GABRE SRPX SLCO1A2 CIROZ ADAMTS3 MAGEL2 KCNN2 CPA3 FOLR2 CASP5 CCN2 ATP5F1D ZNF772 THEMIS2 GJA5 ACBD7 ZNF385A STX11 SLC7A7 ARHGEF10 CD14 ADRA2A PHKA1 PFKFB4 MAT1A KL C1QB DCLK1 FAM171A1 TMEM132E BATF2 ANXA5 VNN1 CLDN14 CNTN4 PROS1 IL17RA FABP2 NRXN3 GRIK3 PLG SMYD1 AGTR1 ADISSP MCEMP1 H2AC18 ZMYND15 CLDN10 MS4A14 CRHBP OR14A16 SLC11A1 FAM178B KCNE1 CIMAP1B POR KCNK10 PCDHGA1 CYYR1 SLC10A5 SPATA20 SHTN1 CAPG GPR174 SLC38A3 SIX3 TPPP3 FGF13 PCDHB5 RASSF9 ANKRD34B SLC6A1 OR13G1 ZNF154 SYT17 SNCG IRF6 CXCR2 S100A10 FCAMR CCNJL NOX5 KRT3 OR14A2 MOV10L1 SATB2 IER5L TLR2 ARHGEF40 SLCO1C1 GPC5 RHAG KIAA0513 SLC16A2 TP63 BPIFC NICOL1 COL5A1 PLSCR4 NECAB1 FOLR3 HLA-DRB1 DTX4 FCN1 SERPINA1 MRGPRF TRIM63 HAVCR2 RXRA FCER1G PKIB DNAAF3 DNASE2B TLDC2 ABI3 FRRS1L PRB1 LTBP1 IKZF2 SEMA5B CLDN23 BCHE CCIN DNAH8 TENM2 UGT2B28 P2RX7 BASP1 POU3F3 NECTIN4 SLC38A12 OR13C3 PLEKHG4B EDIL3 SPINK7 RNF150 BST1 MOB3A MEP1A ADGRE5 HOOK1 LMX1B IL13RA2 HLA-DQA2 S100A6 PARD3 HSPA4L BMP10 ABCG2 PER1 TREH LOXL4 TMEM210 C9orf43 PROP1 FCGR2B ST18 LMNA KRT222 BCL2L14 OR2L5 KLHL30 SHISA4 ZDHHC15 NAMPT TAL1 C2 PENK NFKBIA AHSG AOAH CCDC8 AJAP1 KIRREL1 CD1A KCNK13 ADGRA2 EVPL AKAP12 OR10H1 RGS22 C19orf38 LRP1 OR9A2 OTUD1 ELANE RRAD CPZ NLGN4X RPGRIP1 CXADR MTMR11 PIRT SDC3 PILRA MMP17 CPE KLRF2 CRACD IFNGR1 CD68 ALOX5AP LRP3 GLTPD2 VGLL3 SLC6A19 IL18R1 CD300LD AKR1C1 ATP6V0D1 ATP10B OR14K1 CAVIN2 OGFR NLRP3 PHLDB2 HLA-DQB2 PRR23E GLT1D1 UBQLN3 PRSS16 PCDHB6 FXYD6 FHL2 NBPF4 CA3 NDFIP2 MTTP ADAMTS19 KLF4 CYP4F12 NADK COL22A1 SH3GL3 IL10RA PLA2G2F TAS2R30 LAPTM4B CKM ADAMTS9 LILRB3 KCNC3 MAPK10 MFAP4 SHANK2 EYA1 MS4A6A OR1L4 IL33 OR51B4 SECTM1 RASL12 CFAP47 OR51B5 FGF18 TWIST2 GIMAP1 HMOX1 ITGA7 PTPN6 GNGT2 FGL2 OR6J1 TANC1 PLS1 CSRP2 DMC1 TASL ADAMTS20 JOSD2 OR2M4 MAPK7 H1-4 PTPN13 CARD14 ARPC1B ITGB4 SLC49A3 ZBTB8A HIP1 B4GALNT4 C1QL1 APOA2 TF SPATA31E1 RASGRP4 CXCL10 CCL18 NKAIN2 ACSM6 MYLK NLRP1 ENAH CES1 PLPPR2 CCDC60 LYZ CD209 CDH4 DCC SLC9C1 GGT1 SGCG IFIT1B RRP12 LTB4R ARL8A ADAMTS18 FSIP2 ROR2 DYNLT4 PCDH10 PCDHGA2 RNF112 FOXD4L5 CLCN1 KRT7 RYR2 HMCN1 PLA2G15 FGD4 HOXB4 WWTR1 ABCC8 LRP6 F2R OR13D1 SLC24A5 F12 AMHR2 APCDD1 RCVRN SLC25A1 EFNB3 C14orf39 ADAMTS2 LILRA2 NRGN WIPF3 GPR12 ADARB2 MYOF JUNB ADORA1 IL33R CEACAM4 MYRFL PRKD1 MXRA5 LIPN SH3TC1 FAM110B PLCH1 NMNAT2 HECTD2 KLHL23 KCNC2 RGS2 FFAR4 LAMA3 SCPEP1 ATP6V0C TMEM176A TLR7 SASH1 KCNJ6 METTL24 GALNT5 SMARCA1 PLEKHN1 WDR49
Column: 41419_2021_3566_MOESM4_ESM.xlsx-Sheet1-Supplemental_Table_S3_Differentially_expressed_genes_obtained_by_SPIlow_vs_SPI1high
Caption: SPI1 by comparing the SPI1low group to the SPI1high group, including 855 SPI1-upregulated and 9**3**  Supplementary Table 3

Genes (1376): RAB7B RTL5 TACC2 RNASE3 P2RX7 OSBPL10 KLHL41 SDS HAL CA9 REC8 RPA4 CCDC200 RGS1 ZNF583 THSD4 DPEP3 LSR TMEM37 HPD HSF2BP METAP1D IARS2 CD22 DET1 HELZ2 RGS2 ZNF37A MS4A4A AP1S3 CALML6 CALCB RIMKLA TREM1 IER5L CEACAM19 RASL11B CFAP70 KLHL29 DEPDC1 ARHGAP22 C10orf143 OPN1SW DIP2C MGAT4B ADAMTS10 PRRT4 IL21R GPR152 CATSPER1 PCSK4 CCND3 ACTB DZANK1 ELAVL3 ATP1A2 SORT1 SHF M1AP ZNF587 FNDC10 ZNF70 ALX4 NUTM2G PCDHGB6 EFHB ODAD4 CLEC18A GARNL3 SPRED3 SLCO4C1 WNT6 IFI44L THBS3 SYNGR1 PTPDC1 PIP5KL1 ZNF227 PZP ODAD2 ITLN1 CDK15 GEM UNC5CL IL1A IL18 RWDD2A MYO10 BHMT EEF1AKMT2 REM2 PNCK ZNF585B VDAC2 TTC21A DEPP1 UBE2E2 PRR5L ATP8A2 CERS3 POU2F2 PCOLCE2 CD74 VASH2 TSSK3 SHANK1 PCYT2 CTIF PLCB2 DUSP18 PLEKHA7 CD101 KLF15 CRACDL B4GALNT3 ST3GAL4 FHL1 OPTN HACD4 BDKRB2 PPP1R27 DNM3 H3C11 CCDC80 CDH15 TP53TG3D PSTPIP2 LTB C20orf203 SLC22A1 SYCP2 GSTO2 SARDH HSPA8 ENDOU ZNF230 PCED1B TMEM121 SYT2 CRADD CXCL8 PTCH2 DEPTOR BCAR3 FRMD4A COMMD10 RYR2 ZNF25 PEX5L SOCS3 PLA2R1 GTF2H1 NLRP12 PPP1R1B HMX2 DNAJC18 BICDL1 ADA2 SAPCD1 B9D1 ITPRIPL2 CILP2 DOCK4 PUDP SMIM24 NT5M MMP9 GPA33 LRRC69 A2ML1 CYSLTR1 PHKG1 LRRC25 CHCHD6 CLMN MAPK15 IL17RC LAMB1 POU5F1 PPP2R5C JUND LGALS9B S100A4 ZNF385A TDRD9 VN1R1 DUOXA1 SENP7 DEFA4 PRAF2 TMEM44 HSPA1L TIMM9 FBXO44 FUT3 ADTRP H2BC15 ACKR4 FMN1 HDAC9 TRPM4 CFAP299 MYH7B HHAT ABCA13 TTLL7 ICAM1 RORA LRRC23 EIF5AL1 HSPH1 OAS1 LHX6 DYM CLIC3 CACNB4 DRC10 GPR137C C9orf72 LMBR1L GJA1 LRRC1 DEPDC7 CLMB IFIT5 SCN4A EPCIP RABL2B ZFP36 JAKMIP3 GATA1 ZNF34 ADGRG6 KLF2 MATN4 CEP44 ZC3H12A MLN ADAM8 SYCE1L SUSD2 TMEM187 MGLL DRAM2 RIMBP3B AKAP6 TAS2R5 FBXL2 ACOT1 CYP2S1 OR52N4 ZNF585A CDK6 RASSF8 NIPSNAP3B SCNN1D NOTCH3 CPAMD8 ITGA6 PROM1 SEPTIN3 CLEC5A SAMTOR KDM7A FAM174B PLAUR ADAMTS5 CCL4L2 DPEP2 ZBTB8A FHIT MISO1 WNK4 ZIC5 CELF5 SLC17A7 SLC26A4 GRK1 SRCAP PHEX RSPO4 ACRBP LHX4 C1orf116 GAB2 MID1 SUGCT NXN RBM47 NOXRED1 BARX1 PHLDA2 DPYSL2 TRIM73 DAB2 OARD1 BIRC3 RAB6B CCDC62 NLGN3 IGFN1 NCF2 C3 MYOM2 CRYL1 RNASE2 GGT5 CHAC1 TEX15 SLC47A2 ETFBKMT C16orf95 CAMP BTG2 NOXA1 GALNT8 TEX19 GPR155 RNF125 SBF2 ANXA1 STRA6 PIGK FHIP1A LIMK1 CDKN1B DHRS2 WNT8A FASN CFAP58 MISP CCDC24 FGD2 GRIK5 PADI4 CAMSAP3 ANKRD34A GPR34 CLYBL IL2RB ADGRB1 DMGDH SULT6B1 S100A9 LMF1 ITGA11 ALX3 MUC2 TLCD3B ZNF474 STON1 DUOX1 PINLYP MMP10 BNC2 KCND3 RETN PPEF1 PROC SCUBE2 RERGL HSP90AA1 F2R CCDC122 RRM2 ACBD4 KRCC1 ZSCAN30 MIDN H2AC13 MAGEA8 RASD1 PNPLA3 KCNK9 CACNA1H DNHD1 GKAP1 ANGPT1 PHETA2 H4C1 CFAP263 TMEM212 PRSS53 FKBP4 C3AR1 PRRG2 DRC12 CCDC170 EFHD1 SH3BGR POU2F3 SLCO5A1 ECHDC1 AQP11 PHF7 TUBA3D IQANK1 SPATC1L IRF8 SPIB PCYOX1L SCOC FRRS1 LFNG CETP CRIPTO ZBTB7C SLC13A3 SLC4A8 AGA GCM1 MTF1 FAM86B1 REP15 PRXL2A ZFP1 FLT4 ZNF420 ZNF492 SH3RF2 SPACA4 TGFBR3 KCNRG BCL2L2-PABPN1 MSS51 H3C13 PRSS16 HNMT COL1A1 ZC3H6 FNIP2 CRAT HDGFL3 APBA2 RBP5 EPHB3 EIF4E3 COL5A1 CAPN11 ACP4 SPACA9 SLC6A4 SYNPO SPMIP3 PPFIA4 ZFR2 NEK5 NUTM1 SBK1 APOL1 KRTAP5-9 DNAH6 ZDHHC22 MYADML2 RFLNB PKIB BDNF ARMC12 PSMD1 ZNF605 ASIP TMPRSS4 ACOX2 EVX1 SDC1 NOXO1 ERLIN2 ZNF862 ADA CBR4 NPAS4 ITK PWP2 DEMA1 PIGZ GRTP1 MOB1B ZNF2 PHACTR2 LSP1 C12orf60 LCN12 TG ARMH1 INSC KRT79 ZNF320 TGM3 IFITM10 CARF MAPK8IP1 CXCR3 ADPRM FBXO32 BHLHE41 H2AC4 NYNRIN TMEM42 CYB561D1 SLC25A22 EXD3 METTL9 CA7 DCAF4L1 MAP1A ZNF275 STPG3 CIB3 WNT2B CCN4 TRIM16 FMO4 GRHL3 DAG1 PATL2 KRABD4 SPNS2 TRPV1 RPL3L MEIS1 LAG3 DYNC2LI1 PCDH9 CCDC120 PMP22 CEP112 GDAP1L1 MYLK IGLON5 GOLGA8N SHOX2 KHDC3L ATP1A3 IRGM CABP4 ZNF41 TEKT3 SH2D4B LIPM TMEM191C NYAP1 ARRDC4 LILRA1 ERICH2 H4C8 TCAP NCR3 CLCF1 TNXB TPK1 AOX1 PLAC1 ARHGEF28 PDGFB TMEM80 TUBB2B SUSD1 APOL3 DISP2 RGL1 PPM1J FAM89B NLRP6 RAB3GAP1 GPBAR1 PCSK6 SDSL AZGP1 FFAR2 ADGRE1 MKRN2OS PRH1 ZNF345 TMEM106A POU3F3 DLG2 NUDT7 KCNN3 LAMC3 RPP21 ZDHHC11B FPGT-TNNI3K HSPA1B CXCL11 FAM131A ACTA2 TCEA3 RASGRF2 CHN1 ESPN PHACTR1 MAP2K6 S100A1 GABRG3 SLC5A5 ESPNL RNF112 MRPS6 NCF1 ZNF658 ZNF546 INHBC LRRD1 SCRT2 STRADB GSTA4 ARHGEF4 CSF3R SRL LPAR2 CLDND2 MFSD2B MMP2 SDC4 MYBPH DBH UBL4B ATP6V1B1 MYOF JHY AIFM3 MYLK2 CATSPER3 ANGPTL2 ZNF337 KRT7 SHROOM2 PIP4K2A PHKA1 LYZ F8A3 BPI CFAP52 ATP2B2 PTAFR GHRL AMY2B SDF2L1 ABTB3 XPOT LMNA ALB CCDC112 TSACC DUSP5 ANKHD1-EIF4EBP3 BANK1 HLA-DPA1 CNKSR2 FAM241A ISX C14orf93 PLPPR2 SEZ6L2 MOV10L1 AQP6 WDR97 LY6E TUBB1 HSPA6 ADRB2 C1QTNF6 PNPLA7 IMPA2 PHOX2A ENG ZNF17 TNS1 IL17C RNFT2 WWTR1 TMEM107 GPR84 CMTM1 MDGA1 NMRK1 NPHP1 F3 GPR141 ICA1L TK1 KYNU BEND7 CCDC102B CSRP3 SOCS1 ARSB SAXO4 HCN3 ADGRG5 CHRM5 COL4A3 FAM8A1 FAM131B EPHB4 RAB27B SCN1B G6PD ARC N4BP2 GRAMD1C FBP2 OLIG1 CYTL1 CORO2B MFSD2A LAPTM5 CCL24 MMEL1 IZUMO4 NKD2 CLDN22 COPZ2 TSSK4 C17orf113 LGALS2 ILDR2 HS3ST3B1 ANKRD7 ART3 S100A5 JCAD ABAT SGMS2 GPR183 BLNK ZNF354B FBLN1 DNAAF4 CORT CYP4V2 THBS1 UCN2 WDR31 PRUNE2 CLIC2 MTERF2 GPAT2 PAPPA2 BCAS3 HCST LGALS3 HAP1 IDNK NPIPA2 SEMG1 PRKN CSGALNACT1 AMPD1 CD69 ZMYND12 SLC12A1 SPINT1 KIAA1328 CKMT2 KCNH2 P2RY14 TTLL1 CAND2 DLK1 KIF13A KCNT1 COL12A1 TMEM266 NPIPB6 RPS10 CIROZ PRSS27 SSPN ZFP90 CD79B GLRA2 CNR2 OAS3 CA11 SAG ZCCHC12 CHRM4 OAS2 CYTIP PDGFRB DNAH7 CCL22 INHA GPRIN1 CD27 VWA5A NATD1 ZNF391 CALCOCO1 BMP8A TNNC1 EFHC2 INSIG1 IL9R ACE DNAH1 LHB SPOCK1 ZNF189 ZNF624 SLC2A3 LHFPL6 DAPK2 ERBB3 GPR75 MEIS3 AK8 C16orf96 CYP1A1 SERPINE1 RFX8 TBC1D3B COLEC11 S100A14 MAP3K6 LRRC46 CUEDC1 UNC5B ZNF875 ZNF559-ZNF177 HTATSF1 EMX2 KLHDC1 PRKG2 CFAP45 MAT1A FAM228B GYS2 IL11RA ZNF268 RYR1 MPZL1 TBX6 DPP6 TSEN15 CERS1 TSPAN10 DUSP2 FAM171A2 CCNA1 GAL3ST2 ATRIP ASAP2 GATD3 SPMAP1 EFCAB13 HAPLN2 TIE1 FGL2 RHBDD2 NEGR1 DRC7 OGDHL XKR5 NOTCH4 BAIAP2 LRFN1 NUP210L CYP11A1 VSIG4 SLC7A8 TGM2 MKRN2 SLAMF6 TXLNB DENND2A TTC36 RPH3AL LRRC7 SPATA17 MS4A14 PRG3 PRR35 HOXD12 CFAP44 FBXO48 MRC1 DRC9 HPSE GDPD1 TMEM273 ALOX15 HOXA9 LPXN FANK1 SERPINC1 NDRG1 KCNK7 ZFP14 CD1D CMYA5 NR6A1 MST1 MAP1LC3B HAPLN3 DNAAF3 CCDC121 SAMD13 CCDC152 SLC2A4 CATSPERG ALDH1A1 CHI3L1 ZNF33A TMEM72 SNAI1 EPX PPP3R2 COL6A3 USH1G ATF5 TMEM88 CECR2 PSD2 AQP3 CUBN SLC16A14 ITGA2B HHIPL1 FCER1G RGS5 PAOX CC2D2A FAM171B TUBB4B JUN PRSS8 MIP AXL KRT80 SOWAHC DHX9 CCDC7 KIAA1217 TMEM143 SNAI2 ATP6V1E2 PCBP3 TMC4 DLX2 ADAP2 SERTAD1 STAP2 GJC3 CCDC191 CHST4 H3C10 ABCB11 GPR160 SLC39A6 ELOVL7 SV2B C20orf204 CTSE GRIK3 TF CCBE1 TM6SF1 MCF2 RNF4 TTYH3 IMMP2L TCN1 TMEM178A GCA ATP8B2 SIRT4 FILIP1L IL31RA AKR1C2 STX19 TMEM145 FBF1 MYLK3 IRF4 ASIC3 GABRG1 FAM167A EPS8 SLA NEXN ZNF843 ZNF28 LRGUK TJP3 MCF2L AOC2 TNFRSF9 COL4A1 SLC25A42 STOX2 SPOCK2 RUNDC3A PRF1 LASP1NB TMPRSS11D ZNF185 MT1X PLAC8L1 SLC2A6 CPEB4 HLA-A PRRT2 IFIT2 MYOM1 ZNF383 POPDC3 HP UXS1 ACOT2 OPRD1 TNS2 FOXO6 RRAD TNR MLANA MGAM ZNF283 EPS8L2 OASL GAL3ST4 PDZD11 HYKK RAB41 DAW1 LRP4 SPAG8 CCDC134 ZNF233 NFIA RAD54B GSDMB KANTR C5 FKBP10 PLIN2 CDH24 RND1 LRP1 CTSG SAXO2 CDK5R2 GAD1 NEURL1B ADRA2B HTR2B UGT8 TNFSF13B OTC ANKRD44 CRB1 YES1 ZNF12 GPX7 HRC TMPRSS5 CACNA2D2 UNC80 JAG2 AQP5 EIF4EBP3 CAPS2 TNFRSF11B AQP8 GZMM ZNF766 ASPHD2 ARHGEF3 NUTM2A MFNG ZNF664 PIP5K1B CDK18 GRIN2C RCN3 TRIM7 ENDOD1 TMEM263 TPH1 IFIT3 ZNF181 AKAP5 KIRREL2 ASPHD1 PIGH GBP3 SUMF2 ZNF845 SLC9A7 C2orf92 PLCH1 ISG15 RABL2A ABO TTC39B TIMP1 TLE6 AK1 CD274 CCL4 GNG13 ODAD1 HFE LONRF2 TKTL2 KDELR3 NRSN2 ALOX5AP NPPA CCL2 TMEM240 SMPDL3B SYT12 TMEM229B HOXB7 ZAP70 NEU4 ALDOC SLC26A7 SYTL3 ERO1B TCFL5 IPCEF1 KLK11 GCK MAPK10 ARAP2 ALKAL2 BTBD18 TCP11L2 SH3YL1 NAV1 NRGN HR NQO1 PTBP3 FAM86B2 GCSAML TPM2 MAST1 DNASE1L2 CDHR4 CDKN1A CDK3 SLC26A3 SORL1 IFIT1 TMEM178B FAM151B ANKRD65 KCNE5 TESMIN GOLGA6L9 ELOA2 H2BC5 NPB IL33R IL12RB1 SCARF2 NPR3 CARMIL1 EGR3 REPS2 KIF17 KLHL3 CAMK2D COXFA4L3 MTSS1 PPP1R13B SPINT2 MYO15B CYP27A1 PLEKHD1 MEGF11 PJVK PHF24 TMPRSS13 ZNF197 H3C12 IL18RAP SLC46A3 DDAH1 PXK PTGR2 MSTN GOLGA6L10 ZNF674 PARP16 EPHB2 NAALAD2 RMDN1 TNFRSF10C SETSIP RSAD2 KLB ZNF467 RTBDN TMEM132A DHRS12 ZNF354A GBGT1 ZNF385C SH2D6 KLHL8 IFI6 ZNF385D ACP5 COL23A1 TMCC3 IKZF2 RPL39L PKD1L3 HMCN2 SLC27A6 ZNF23 NODAL ITGB7 SIPA1L2 PALLD ZNF449 ZNF461 IER3 MBLAC1 CTH ADSS1 GALNT9 PLD4 LTA NID1 ABCC10 LTK NPHS1 TMTC4 CTTNBP2 GNG3 NRCAM ITM2A FAM171A1 BLVRB ALOXE3 CACNA2D1 CLEC2B AMZ1 PIPOX PROS1 OPRL1 ZNF382 CDK14 MPZL3 VPS11 C6orf52 CCNJ TMEM232 CELSR2 RAB11FIP4 TREH GRIP1 NME8 APOA1 FBXO43 AKR1C1 RGS17 DEPDC4 TULP1 STC1 SLAIN2 PTP4A3 TEX9 SLC1A3 DCST2 COL15A1 HOXA3 GRIN3A IQCH NEUROD2 HHLA2 KLLN PLEKHM3 TMEM200A JPH2 SMKR1 CYTH4 AIM2 ZNF33B UCN SIGLEC1 ANKRD24 DMC1 ADAMTS15 GPC2 IL17D NLRP1 TFCP2L1 AKR1B15 NOG ZSWIM9 RET DUSP19 PELI2 GNRH2 CMTM2 ZFP30 MLLT11 CACNG4 TMEM218 FBXO27 ACSS2 PPM1M FETUB ADAMTS13 DCT NFKBIA HSPE1 VWA7 RBCK1 NAIP CFAP43 PXMP2 NLRP11 ZNF570 SUSD5 KCNJ5 MPP7 AMDHD1 EBLN2 ZNF816 MDK CD300LB EML2 CD160 C8G IQCN RSPH3 FOLR2 UBL3 FKBP1C TMEM255B RAB3C GCKR AMN1 SLC2A11 UBQLNL CD52 POMK ALDH8A1 HOMER2 CSF1R ASNS SLC16A2 GFAP PTPN20 TNF ITGAD PRAME S100A6 SHANK3 ZBTB32 TGM5 EXOC3L1 ANTXRL ROS1 DGAT2L6 DEFA3 MTOR VAX2 SEMA6B GPD2 HOXA6 UCP3 CCL3L1 UGT2B11 H2BC17 TAFA2 STRC MCUB
Column: 41419_2021_3566_MOESM3_ESM.xlsx-Sheet1-Supplemental_Table_S2_Differentially_expressed_genes_of_circSPI1_knockdown
Caption: upon circSPI1 knockdown, including 907 upregulated and 483 downregulated (Fig. 4A and Supplementary Table **2**)  Supplementary Table 2

Paper: PMC7979773
